Gene lists read by software from the paper's tables and supplementary files (Rummagene). Names were converted to human gene symbols, whatever the organism studied; row order is not kept.

Genes (5): MAOB, TPH2, MAOA, COMT, DDC
Column: v1.xml-Table_2-Symbol

Genes (6): COMT, ADRA2A, MAOA, MAOB, HTR2A, DDC
Column: v1.xml-Table_4-Unnamed_1

Genes (19): GABRB2, RGS4, ALDH1A2, SYN1, SYT17, VIP, INSR, GPR19, KCNK6, CNR2, CHRNA3, CRH, DUSP1, KCNJ2, KCNJ8, CPLX1, GRIK1, RGS3, KCNC4
Column: v1.xml-Table_5-Symbol

Paper: PMC2637935
